Gene lists read by software from the paper's tables and supplementary files (Rummagene). Names were converted to human gene symbols, whatever the organism studied; row order is not kept.

Genes (1702): AACS, AADAT, AAK1, AARD, ABCA10, ABHD16A, ABTB3, ACADL, ACIN1, ACMSD, ACSL6, ACSM1, ACTC1, ACTL6B, ADAMTS1, ADAMTS10, ADAMTS16, ADAMTS17, ADAMTS2, ADAMTS5, ADAMTS6, ADAMTS9, ADAMTSL5, ADARB2, ADCY2, ADCY5, ADCY9, ADCYAP1, ADGRB3, ADGRD1, ADGRG7, ADGRL2, ADGRL4, ADHFE1, ADK, ADORA1, ADRA1A, ADRA1D, ADRA2C, ADRB1, AFAP1, AFAP1L1, AFAP1L2, AGAP1, AGBL4, AGER, AGO2, AGPAT4, AGTR1, AJAP1, AK5, AK8, AKAP7, AKNAD1, ALDH1A2, ALDH1L1, ALKBH1, ALPK2, ALX1, AMER2, AMOTL2, AMPH, AMY2B, ANAPC5, ANK2, ANKFY1, ANKRD11, ANKS1B, ANO2, ANO5, ANPEP, ANTXR1, AP3B2, AP5Z1, APC, APOBEC3B, APP, APPBP2, ARC, ARHGAP17, ARHGAP19, ARHGAP24, ARHGAP29, ARHGDIG, ARHGEF10, ARHGEF28, ARHGEF4, ARHGEF7, ARK2C, ARL3, ARMC3, ARNT2, ARRB2, ARRDC4, ART5, ASB18, ASCL1, ASCL2, ASCL4, ASF1A, ASIC2, ASPSCR1, ASTN2, ATF2, ATF6B, ATOH1, ATP10A, ATP11A, ATP13A3, ATP1A3, ATP2A2, ATP2B2, ATP2B4, ATP8A2, ATPAF1, ATXN10, ATXN7, ATXN7L1, AUTS2, AVPR1A, AXIN2, B3GAT1, B4GALNT2, B4GALT6, BABAM2, BACE1, BAG3, BAHCC1, BAIAP2L1, BARHL2, BARX2, BBS1, BBS9, BCAR1, BCL11B, BCO1, BDNF, BEND7, BHLHE22, BHLHE23, BHMT, BICC1, BMP2, BMPR1A, BMPR1B, BMS1, BNC1, BNC2, BOK, BPNT1, BRD7, BRD8, BRINP3, BRSK2, BSX, BTBD17, BTBD18, BTBD3, BTNL9, C10orf90, C12orf56, C12orf75, C19orf12, C1orf115, C1orf198, C1orf210, C1orf94, C2CD4C, C4orf36, C6orf118, C7orf57, C8orf48, CA10, CABCOCO1, CACHD1, CACNA1A, CACNA1B, CACNA1C, CACNA1E, CACNA2D1, CACNA2D2, CACNG2, CACNG3, CACNG4, CACNG7, CACNG8, CACUL1, CADM1, CADM3, CADPS, CADPS2, CALB1, CALB2, CALCA, CALHM3, CAMTA1, CANT1, CAP2, CAPZA2, CASP10, CASP5, CBL, CBLN1, CBLN4, CBX4, CCDC146, CCDC149, CCDC170, CCDC33, CCDC40, CCDC43, CCK, CCKBR, CCL2, CCL5, CCNA1, CCNY, CCR9, CCSER2, CD177, CD3E, CDC20B, CDC23, CDC73, CDCP1, CDH1, CDH10, CDH13, CDH18, CDH2, CDH22, CDH26, CDH4, CDH6, CDK20, CDK6, CDKAL1, CDKN1C, CDKN2A, CDS1, CDX2, CDYL, CELF2, CELF4, CELSR1, CERS3, CFAP221, CFAP58, CFAP69, CFAP74, CFTR, CHCHD2, CHD3, CHD5, CHGA, CHMP4B, CHMP7, CHRM2, CHRM3, CHRNA3, CHST11, CHST13, CHST8, CHSY1, CILK1, CIROZ, CLDN1, CLDN10, CLEC11A, CLEC14A, CLIC6, CLSTN1, CLSTN2, CMIP, CNGA3, CNIH3, CNKSR3, CNMD, CNNM1, CNOT11, CNPY1, CNTN1, CNTN4, CNTNAP2, COL12A1, COL14A1, COL1A1, COL23A1, COL25A1, COL2A1, COL5A1, COL8A1, COLEC12, COX6B2, CPAMD8, CPLX2, CPNE8, CPSF1, CPVL, CPZ, CRABP1, CRH, CRHBP, CRHR1, CRHR2, CRISPLD1, CRISPLD2, CRMP1, CRTAC1, CRTC3, CRY1, CRYBB3, CSGALNACT1, CSMD1, CSMD2, CSMD3, CSRP2, CST3, CTBP2, CTDSPL, CTIF, CTNNA2, CTNND2, CTSL, CTTNBP2, CXCL12, CXCL14, CXCL2, CXCL6, CYLD, CYP19A1, CYP26B1, CYP26C1, CYP2S1, CYP3A43, DAB1, DAB2, DACT2, DAPK1, DBX1, DBX2, DCC, DCP2, DCTN4, DCUN1D4, DDIT4L, DDX10, DENND2B, DEPP1, DERA, DET1, DGAT1, DGCR8, DGKB, DGKD, DICER1, DIP2C, DIPK1B, DKK3, DLC1, DLK1, DLX1, DLX4, DLX5, DMRTA2, DNAAF3, DNAH14, DNAH9, DNAJC1, DNAJC13, DNAJC6, DNMT3A, DOCK1, DOCK3, DOCK4, DOCK5, DOCK9, DOK7, DPP10, DPP6, DPY19L2, DPY19L3, DPYD, DPYSL4, DRC11, DRD1, DRD2, DRD5, DSC2, DSC3, DSCAM, DSEL, DST, DUXA, DYNC1LI1, DYNC2I1, DYNLT5, EBF2, EBF3, ECRG4, EDC3, EDNRA, EDNRB, EEFSEC, EEIG1, EEPD1, EFNB2, EFS, EGFLAM, EGLN3, EHMT2, EIF5A2, ELAVL3, ELAVL4, ELOVL2, ELOVL4, EML1, EMX1, EMX2, EN1, EN2, ENOSF1, ENOX1, ENTREP2, EPB41L3, EPGN, EPHA4, EPHA5, EPHA6, EPHA7, EPHX3, EPS8, ERBB4, ERG, ERICH3, ESCO2, ESPL1, ESPN, ETS2, ETV1, EVI5L, EVX1, EVX2, EXOC4, EXOC6, EXOC6B, EYA2, EYA4, F2RL1, FADS2, FAM110B, FAM110C, FAM151B, FAM163A, FAM171A1, FAM180A, FAM181B, FAM184B, FAM185A, FAM241B, FAM47E, FANCA, FANK1, FAT1, FAT2, FAT4, FBF1, FBLL1, FBXL13, FBXL15, FBXO16, FBXO21, FEZF1, FGD5, FGF10, FGF12, FGF14, FGF18, FGF19, FGF3, FGFR2, FGFR4, FIGN, FLRT2, FLT4, FN3K, FNDC3B, FOXA1, FOXA2, FOXB1, FOXB2, FOXC1, FOXC2, FOXD1, FOXD3, FOXD4L1, FOXE1, FOXE3, FOXF1, FOXF2, FOXG1, FOXI1, FOXI2, FOXK2, FOXL1, FOXL2, FOXN3, FOXQ1, FRMD1, FRMD4A, FST, FSTL5, FTO, FUT9, FYB1, FZD10, FZD8, GABRA1, GABRA2, GABRA4, GABRB1, GABRB3, GABRG2, GABRG3, GABRR1, GAD1, GADD45G, GALNT13, GALNT17, GALNT9, GALNTL6, GALR1, GAREM1, GARRE1, GAS1, GAS2L3, GAS7, GASK1A, GATA3, GATA4, GATA5, GATA6, GBX2, GCM2, GDF10, GDF6, GDNF, GDPD5, GEMIN6, GET4, GFRA1, GGT1, GHDC, GHR, GIMAP1, GIMAP2, GIMAP6, GIMAP8, GJA1, GJA4, GJB6, GJD2, GLB1L2, GLI3, GLMP, GLRA1, GLRX, GLT8D2, GMDS, GNAT1, GOLGA3, GOLGB1, GOLT1A, GPC5, GPC6, GPHA2, GPHN, GPR139, GPR149, GPR68, GPR78, GPR85, GPRC5C, GPRC5D, GPRIN1, GPRIN2, GPX6, GRAP2, GRB10, GREB1L, GREM1, GREM2, GRHL2, GRIA2, GRIA4, GRID1, GRID2, GRIK1, GRIK2, GRIK3, GRIN1, GRIN2A, GRIN2B, GRIN2D, GRIN3A, GRM3, GRM5, GRM6, GRM7, GRPEL2, GSC, GSDME, GSE1, GSX1, H1-3, H2AC13, H2AC25, H3C4, H4C5, H6PD, HAND1, HAND2, HAPLN2, HAS1, HAS2, HAVCR1, HBQ1, HCN1, HDAC4, HDGFL3, HDLBP, HEATR5A, HECW1, HELT, HES3, HGF, HIVEP3, HJURP, HK2, HLF, HM13, HMCN1, HMGA2, HMGCLL1, HMX2, HMX3, HNRNPL, HOXA10, HOXA13, HOXA7, HOXA9, HOXB8, HOXC10, HOXC11, HOXC13, HOXC4, HOXC8, HOXC9, HOXD1, HOXD11, HOXD12, HOXD13, HOXD3, HOXD8, HOXD9, HPCAL4, HPSE2, HRH2, HS3ST3B1, HS3ST4, HSPA4L, HSPB1, HSPB3, HTR1B, HTR1E, HTR2A, HTR4, HTR5A, HTRA1, HYDIN, ID4, IDUA, IFTAP, IGDCC4, IGF1R, IGF2BP2, IGFBP2, IGFBP5, IGFBP7, IGSF21, IGSF9B, IHH, IKZF2, IL12RB1, IL18, IL23R, IL31RA, IMPG1, INA, INPP5B, INS-IGF2, INSYN2A, INTS13, INTU, IPCEF1, IQCH, IQSEC1, IQSEC3, IRX1, IRX2, IRX3, IRX4, IRX5, ISCA1, ISL1, ISLR2, ISM1, ITGAE, ITGB3, ITIH5, ITM2C, ITPK1, IZUMO1R, JAKMIP1, JAKMIP3, JAM3, JCAD, JPH3, JPH4, KANK4, KARS1, KCNA4, KCNB1, KCNC1, KCNC2, KCNF1, KCNH2, KCNH5, KCNH7, KCNH8, KCNIP1, KCNIP3, KCNIP4, KCNJ2, KCNK1, KCNK10, KCNK2, KCNK5, KCNK9, KCNN3, KCNQ1, KCNQ2, KCNS3, KCNT1, KCNT2, KCTD17, KDM2B, KDR, KIAA1217, KIAA1755, KIF12, KIF17, KIF1C, KIF26A, KIF26B, KIF6, KIRREL3, KITLG, KLHDC4, KLHL3, KLK10, KLK13, KLRC1, KNL1, KREMEN1, KRT36, KRTAP17-1, KRTAP20-3, KRTAP3-2, KY, LAD1, LAMA1, LAMA2, LAMA3, LAMB1, LARGE1, LARS2, LAT, LATS2, LAYN, LBX1, LCA5, LCK, LCLAT1, LDLRAD3, LEPR, LGALS2, LGI2, LGI4, LGR5, LHFPL3, LHFPL4, LHX1, LHX2, LHX3, LHX4, LHX5, LHX8, LIFR, LIMA1, LIMK2, LIN28A, LIN28B, LIN7A, LIPG, LITAF, LMF1, LMO3, LMO7, LMOD2, LMX1A, LMX1B, LPAR1, LPCAT2, LPL, LRAT, LRATD1, LRATD2, LRFN5, LRIG3, LRP12, LRP4, LRRC3, LRRC41, LRRC49, LRRC4C, LRRC71, LRRC8C, LRTM2, LUZP2, LY6H, LY9, LY96, LYNX1, LYPD1, LZTFL1, M1AP, MACROD2, MACROH2A2, MAD1L1, MAF, MAFA, MAFB, MAGI2, MAGI3, MAL, MAML3, MAN1B1, MAN2B1, MAP1B, MAP3K7CL, MAPK10, MAPK8IP3, MARK2, MBOAT2, MCC, MCF2L, MCF2L2, MCTP1, MDGA2, ME3, MECOM, MED24, MED9, MEGF11, MEIS1, MEIS2, MEOX2, MEX3B, MEX3D, MFAP3L, MGMT, MIB2, MICAL2, MICB, MIPOL1, MKX, MLF1, MLH1, MMAA, MMADHC, MMP19, MMP2, MN1, MNX1, MOCS1, MOGAT3, MORN3, MPP2, MPP3, MRAS, MROH1, MRPL13, MRPL16, MSC, MSI2, MSX1, MSX2, MTARC2, MTCL3, MTIF2, MTMR10, MTMR2, MTMR7, MTSS2, MUC21, MUCL3, MYADM, MYEF2, MYH14, MYLK, MYO10, MYO3A, MYOC, MYOCD, MYOD1, MYOM2, MYT1L, NAA16, NACAD, NALCN, NALF1, NAT16, NAV2, NBEA, NBPF9, NCALD, NCAM2, NCAN, NCBP3, NCKAP1, NCOA7, NCOR2, NDNF, NDST4, NEBL, NECAB1, NECTIN2, NECTIN3, NEDD4, NEFL, NEFM, NEGR1, NELFB, NELL1, NET1, NEUROD1, NEUROD4, NEUROG1, NFIA, NID1, NID2, NKD2, NKX2-1, NKX2-2, NKX2-3, NKX2-6, NKX2-8, NKX3-2, NKX6-1, NKX6-2, NLGN1, NMT2, NOG, NOL4, NOMO2, NOS1, NOS1AP, NOSIP, NOVA1, NOX4, NPAS2, NPAS3, NPHP4, NPNT, NPPB, NPR3, NPY, NPY2R, NR2E1, NR2F1, NR2F2, NR5A2, NRDC, NRDE2, NRG1, NRG3, NRN1, NRP1, NRTN, NRXN1, NRXN3, NSG2, NSMCE1, NTM, NTN1, NTNG2, NUP160, NXNL2, NXPH1, NXPH4, OAS2, OBSCN, OBSL1, OCLN, ODF2L, OLFM2, OLIG1, OLIG2, OLIG3, ONECUT1, ONECUT2, ONECUT3, OPCML, OPN5, OPRK1, OPRM1, OR7A10, OSBP2, OSBPL1A, OTOP2, OTP, OTULINL, OTX1, OTX2, OXNAD1, OXT, P2RX2, P2RX4, P3H2, PAFAH2, PALLD, PALM2AKAP2, PAPPA, PAQR5, PARD6G, PARVA, PAX1, PAX2, PAX3, PAX5, PAX6, PAX7, PAX9, PC, PCBP3, PCCB, PCDH10, PCDH17, PCDH20, PCDH7, PCDH8, PCDH9, PCDHA2, PCDHA7, PCDHAC1, PCDHB1, PCDHB15, PCDHB16, PCDHB5, PCDHB7, PCP4, PCSK2, PCSK5, PDE10A, PDE1C, PDE3A, PDE4B, PDE4D, PDE6B, PDGFC, PDGFD, PDGFRA, PDGFRL, PDLIM3, PDPK1, PDSS1, PDX1, PDZRN3, PDZRN4, PENK, PEX11A, PEX5L, PFKM, PGAP4, PHACTR1, PHACTR3, PHF21B, PHGDH, PHLPP1, PHOX2A, PHOX2B, PI4K2B, PIEZO2, PIK3CA, PIK3IP1, PITPNB, PITPNM3, PITX2, PITX3, PKN2, PKP2, PLA2G7, PLA2R1, PLAAT1, PLAAT5, PLAC8, PLCB1, PLCL2, PLD1, PLEC, PLEKHA5, PLEKHB1, PLEKHG1, PLEKHG6, PLIN5, PLK5, PLOD2, PLPP2, PLPPR4, PLPPR5, PLSCR5, PLXDC2, PLXNA2, PLXNA4, PML, PMP22, PNMA8B, PNPLA1, PNPLA3, PNPLA5, POLD3, POLN, POM121L2, POU3F2, POU3F3, POU4F1, POU4F2, POU4F3, PPARG, PPARGC1A, PPFIA2, PPM1H, PPM1L, PPP1R9A, PPP2R2B, PPP2R2C, PPP3CC, PPP4R4, PRDM13, PRDM14, PRDM16, PRDM5, PRDM6, PREX2, PRICKLE2, PRIM2, PRIMA1, PRKAR1B, PRKCA, PRKCG, PRKCH, PRKCQ, PRKG1, PRKG2, PRLHR, PRMT8, PRMT9, PROX1, PRR5, PRRX1, PRSS12, PRSS8, PRTFDC1, PRUNE2, PSMB8, PSMD14, PTGDS, PTGFRN, PTGS2, PTP4A1, PTPN14, PTPN5, PTPRD, PTPRG, PTPRK, PTPRM, PTPRN2, PTPRO, PTPRR, PTPRT, PTPRZ1, PVR, PXDN, PXN, PYGL, PYGO1, PYROXD2, PYY, QKI, QRFPR, RAB11FIP3, RAB27A, RAB32, RAB7A, RACK1, RAD21L1, RAD51B, RAD9B, RADIL, RAET1G, RAET1L, RAG2, RAI1, RAI14, RALYL, RANBP17, RAPGEF6, RARB, RASEF, RASGEF1A, RASGEF1C, RASGRF2, RASL11B, RASSF10, RASSF5, RAVER1, RAX, RB1CC1, RBFOX1, RBFOX3, RBM11, RBM24, RBPMS, RDH13, RELN, RET, RETREG1, RFFL, RFX2, RGCC, RGL1, RGMA, RGS10, RGS12, RGS17, RGS20, RGS4, RGS9, RHNO1, RHOBTB1, RIMS2, RIN3, RNF144A, RNF213, RNF220, ROBO3, ROGDI, ROR1, RORA, RORB, RPH3A, RPH3AL, RPRM, RPTOR, RSPO2, RTBDN, RTN1, RTN4RL1, RUNX1T1, RXFP3, RXRG, RYR2, RYR3, S100Z, SALL1, SALL3, SALL4, SAMD4A, SAR1A, SATB1, SATB2, SAXO5, SCAND3, SCG2, SCG3, SCGN, SCHIP1, SCRN1, SCRT2, SDK1, SEL1L2, SELENOT, SEMA3A, SEMA3E, SENP2, SERP2, SERTM1, SEZ6, SFRP1, SFRP2, SFRP4, SFXN1, SGCZ, SGIP1, SH2D4A, SH3BP2, SH3BP4, SH3GL3, SH3PXD2B, SHANK1, SHANK2, SHBG, SHC2, SHC3, SHH, SHISA2, SHISA4, SHISA6, SHISA9, SHLD1, SHOC1, SHOX2, SHTN1, SIAH3, SIL1, SIM1, SIM2, SIRPG, SIRT7, SIX1, SIX2, SIX3, SIX6, SKI, SKOR1, SLC12A5, SLC15A1, SLC17A6, SLC18A2, SLC1A6, SLC22A12, SLC22A3, SLC22A8, SLC24A3, SLC25A21, SLC26A7, SLC27A6, SLC2A14, SLC32A1, SLC35F1, SLC35F3, SLC35F6, SLC38A11, SLC38A3, SLC39A11, SLC4A11, SLC4A3, SLC4A4, SLC5A7, SLC6A1, SLC6A11, SLC6A13, SLC6A15, SLC6A20, SLC6A5, SLC7A10, SLC7A14, SLC7A2, SLC8A2, SLC9A1, SLC9A3, SLCO2A1, SLIT3, SLITRK1, SLITRK3, SLITRK5, SMAD3, SMARCC1, SMIM43, SMYD3, SNAP91, SNCA, SNRK, SNRPN, SNTB1, SNTG1, SNX7, SOHLH1, SORCS2, SORCS3, SOST, SOX1, SOX11, SOX13, SOX21, SOX4, SOX5, SOX6, SP110, SP5, SP8, SP9, SPART, SPATA31C1, SPATA6, SPDYC, SPECC1, SPEF2, SPG7, SPHKAP, SPIDR, SPOCK1, SPTBN4, SRRM3, SST, SSTR1, SSTR2, ST3GAL3, ST3GAL6, ST6GAL2, ST6GALNAC1, ST6GALNAC3, ST6GALNAC5, STC2, STEAP4, STING1, STK16, STK32A, STK32B, STMN3, STOX2, STX18, STX2, STXBP1, STXBP5L, STXBP6, SUGCT, SULT1A1, SUSD4, SVIL, SWAP70, SWT1, SYBU, SYDE1, SYN2, SYNDIG1, SYNDIG1L, SYNJ2, SYNM, SYNPR, SYT10, SYT14, SYT15, SYT3, SYT5, SYT6, SYT7, SYT9, TAC1, TACC2, TACSTD2, TAFA1, TAFA2, TAFA4, TAFA5, TAL1, TAOK2, TAS2R13, TBC1D13, TBC1D16, TBC1D2B, TBCD, TBR1, TBX15, TBX18, TBX2, TBX20, TBX3, TBX5, TCERG1L, TCF12, TCF15, TCF21, TCF7, TCF7L2, TEAD1, TEF, TEKT1, TEKT3, TENM4, TENT4A, TESPA1, TEX19, TEX29, TEX30, TFAP2A, TFAP2B, TFAP2D, TFG, TG, TGFB1I1, TGFBR1, TGFBR2, TGFBR3, THAP4, THBD, THBS1, THBS2, THBS4, TIMELESS, TINCR, TJP1, TLE6, TLL1, TLX3, TMEM108, TMEM132C, TMEM132D, TMEM132E, TMEM144, TMEM150C, TMEM176B, TMEM178A, TMEM181, TMEM26, TMEM51, TMEM98, TMIGD2, TMPRSS3, TMTC1, TNC, TNFRSF1A, TNFRSF8, TNIK, TNS3, TNXB, TOLLIP, TPBG, TPO, TPST1, TRA2A, TRAF3IP2, TRAK2, TRANK1, TRAPPC9, TRARG1, TRERF1, TRIL, TRIM17, TRIM26, TRIM51, TRIM58, TRIM60, TRIM67, TRIM71, TRMO, TRMU, TRPA1, TRPC6, TRPC7, TSBP1, TSHZ3, TSLP, TSNARE1, TSPAN11, TSPAN14, TSPAN16, TSPAN18, TSPAN5, TSPEAR, TTLL11, TTLL6, TTN, TTPA, TTR, TTYH1, TUFT1, TWIST1, TXK, TYW2, UACA, UBAP2L, UBASH3B, UBD, UBLCP1, UGGT1, UGT3A2, ULBP1, UMPS, UNC13B, UNC45A, UNC5C, UNC5D, UNC80, UNCX, USE1, USH1C, USP2, USP20, USP43, USP50, UVSSA, VAMP3, VARS2, VAT1L, VAX1, VAX2, VCAN, VENTX, VGLL2, VIPR2, VPS13B, VPS13D, VPS52, VSTM2B, VSTM5, VSX1, VWA3B, VWA8, VWC2L, WASF3, WDR27, WDR37, WDR72, WFDC10A, WIF1, WNK1, WNT2, WNT5A, WNT7A, WRAP53, WSCD1, WT1, WWC2, WWTR1, XPR1, YES1, YTHDC1, ZBBX, ZBTB8B, ZCCHC14, ZDBF2, ZFHX4, ZFP42, ZFPM1, ZFPM2, ZFR2, ZHX2, ZIC1, ZIC2, ZIC4, ZIC5, ZNF112, ZNF117, ZNF134, ZNF177, ZNF19, ZNF197, ZNF263, ZNF285, ZNF3, ZNF300, ZNF302, ZNF311, ZNF350, ZNF365, ZNF414, ZNF423, ZNF454, ZNF462, ZNF474, ZNF496, ZNF518B, ZNF521, ZNF536, ZNF560, ZNF605, ZNF613, ZNF616, ZNF620, ZNF654, ZNF667, ZNF683, ZNF740, ZNF765, ZNF90, ZP1, ZSCAN1, ZSCAN23, ZSCAN25, ZXDC
Column: 41698_2022_295_MOESM2_ESM.xlsx-a_CpGs_Signif_All_Subjects-Unnamed_1
Caption: Data Set 1

Genes (56): ADGRE3, ALKAL1, ANKRD11, ARFGAP2, CCNO, CFAP90, CNN3, CPNE8, DLGAP2, EGLN3, EMP1, EPS8, FAM184B, FAM53B, FBXO39, FOXQ1, FTO, GALNT17, GALR1, GLP1R, GUCY1B1, HAL, IGF1R, IRX5, ITGB3, LHX8, LRP3, MEGF6, MFAP3L, MSTO1, MTSS2, MYO16, NACAD, NALCN, NOTCH3, ODAD2, PAWR, PDE1C, PHACTR1, POU2F3, PRLHR, RAB32, RPH3AL, RYR3, SELENOV, SLITRK5, SNTG1, SOX21, TBX2, THSD7A, TMT1A, TSLP, TUBA1C, UNC5C, VGLL3, ZNF536
Column: 41698_2022_295_MOESM4_ESM.xlsx-a_Signature_Multiclass-Gene
Caption: Data Set 3

Genes (59): ADAMTS16, C9orf50, CALCR, CDH11, CHODL, CPLX1, CTNNA2, DAB1, DCHS2, DLC1, DUOX1, EPHA7, FAT4, GFRA1, GPR6, GRB10, HERC3, IMPACT, IRX5, ITCH, KANK2, KCNA4, LARGE2, LUZP2, MAD1L1, ME1, MEIS1, MPP2, MTMR7, NMBR, NR2F2, OCIAD1, ODAD1, P2RX2, PTPRB, RAB34, RARA, RASL10B, RNF207, RPS7, SATB2, SIX2, SLC16A11, SLC25A21, SOX1, SPAG17, SPART, SSBP3, ST8SIA3, TBX4, TBX5, TMC5, TMEM131, TNRC18, VSTM2A, WDR72, ZFP28, ZNF234, ZNF454
Column: 41698_2022_295_MOESM3_ESM.xlsx-DM_Basophils-Genes
Caption: Data Set 2

Genes (769): AADAT, ABCC8, ABCG5, ACOXL, ACSS3, ACTA1, ACTN2, ADAM12, ADAMTS15, ADAMTS16, ADAMTS17, ADAMTS18, ADAMTS5, ADAMTS9, ADAMTSL3, ADCY2, ADCY5, ADCY9, ADGRA1, ADGRL2, ADORA2B, ADRA1A, ADRB1, AGAP1, AGAP4, AGBL4, AJAP1, ALDH1A2, ALDH1L1, ALKAL1, ALPL, ALX1, ALX4, AMER3, AMPH, ANKK1, ANKS1B, ANO5, ANO9, ANOS1, ANPEP, APCDD1L, ARHGDIG, ARHGEF10, ARL4C, ARMC5, ARRDC4, ASCL2, ASTN1, ATP10A, B3GAT2, B4GALNT1, BACE1, BAHCC1, BANP, BARX2, BICC1, BMPR1B, BNC1, BOK, BRSK1, BTBD3, BTNL9, C12orf56, C1QC, C1QL2, C6orf141, C7orf57, CA10, CA4, CABCOCO1, CACNA1A, CACNB4, CACNG7, CADPS, CALCR, CALN1, CALY, CARD10, CAV2, CBFA2T3, CBLN1, CBLN4, CCDC39, CD164L2, CDH11, CDH22, CDH8, CELF4, CELSR1, CELSR3, CES4A, CHCHD6, CHP2, CHST8, CIDEA, CLEC14A, CLEC2L, CLVS2, CNNM1, CNTN4, COBL, COL12A1, COL13A1, COL18A1, COL23A1, COL24A1, COL25A1, COL2A1, COL4A1, COL4A2, COL5A1, COLEC11, COX6B2, CPLX2, CPNE8, CPZ, CRABP1, CRHBP, CRMP1, CRTAC1, CRYBA2, CSMD1, CTNNA2, CTNND2, CTSL, CTTNBP2, CWH43, CXCL2, CYP24A1, CYP26B1, CYP26C1, CYP2S1, CYP7B1, DAB1, DACT1, DBX2, DCLK1, DDX25, DENND3, DEUP1, DIO3, DKK2, DLGAP1, DLK1, DMRTA2, DNAAF3, DNAH14, DNAH17, DNAJC6, DNALI1, DOC2B, DOCK1, DOCK6, DOK5, DOK6, DPP10, DPP6, DPYSL4, DRD1, DRD4, DRD5, DSC2, DSC3, DSCAM, DSEL, DUOX1, DUSP26, DUSP4, DYSF, DZIP1, EBF2, EBF3, ECEL1, ECRG4, EDIL3, EDN3, EDNRB, EFS, EGFR, EGLN3, ELAVL2, ELAVL4, ELOVL2, EMILIN3, EMX2, EN2, EPB41L3, EPHA10, EPHA5, EPHA6, EPHA7, ERC2, ERN2, ERRFI1, ESRRG, ETV1, EVX1, EVX2, EYA4, FAAP20, FAM110C, FAM149A, FAM163A, FAM174B, FAM47E, FAT1, FBLL1, FBLN2, FBN2, FBXO39, FERD3L, FEV, FEZF2, FFAR4, FGF12, FGF3, FGFR2, FGFR4, FHL2, FKBP9, FLRT2, FLT4, FMN2, FOXA1, FOXA2, FOXB1, FOXB2, FOXD3, FOXD4, FOXE1, FOXE3, FOXF2, FOXI1, FOXI2, FOXI3, FREM2, FRZB, FZD10, FZD2, FZD8, GABBR2, GABRA4, GABRA5, GABRB3, GAK, GALNT17, GALR1, GALR2, GAS1, GATA4, GATA5, GATA6, GBX2, GCC1, GDA, GDF6, GDNF, GFPT2, GFRA1, GJD2, GLI3, GLRA1, GNAS, GNG7, GOLGA7B, GPC6, GPR149, GPR26, GRAMD2A, GRB10, GREB1L, GRHL2, GRIA4, GRID2, GRIK3, GRIN1, GRM5, GRM6, GRP, GSC, GSX1, GUCY1B1, H2BC15, HAPLN1, HCN1, HECW1, HECW2, HELT, HEYL, HIF3A, HLA-DQB1, HMCN1, HMGCLL1, HOXA9, HOXB8, HOXC13, HOXC4, HOXC9, HOXD1, HOXD11, HOXD12, HOXD13, HOXD3, HOXD8, HOXD9, HPCAL4, HPSE2, HS3ST1, HS3ST3A1, HS3ST4, HS6ST3, HTR1B, HTR4, HTRA1, HTRA3, HYDIN, ID4, IDUA, IGDCC4, IGF1R, IGF2BP1, IGFBP2, IGFBP7, IGFN1, IGLON5, IGSF21, IHH, INPP5A, INS-IGF2, INSC, INTS11, IRF6, IRX2, IRX4, IRX5, ISL1, ISLR2, ISM1, ITGA8, KANK4, KBTBD11, KCNA4, KCNA7, KCNB1, KCNIP4, KCNJ5, KCNK17, KCNK4, KCNK9, KCNMA1, KCNQ1, KCNV1, KDR, KIAA1217, KIF17, KIF19, KIF26A, KITLG, KLK10, KY, L3MBTL4, LAD1, LAMA3, LAMB1, LAMP5, LATS2, LBX1, LCA5, LEPR, LHFPL3, LHX1, LHX2, LHX3, LHX4, LHX5, LHX8, LIMCH1, LIPG, LMX1A, LPL, LRAT, LRATD1, LRIG3, LRP3, LRRC3B, LRRC8E, LRRN4CL, LTBP4, LUZP2, LY6H, LYPD1, MACROD2, MAD2L2, MAFB, MALL, MANEAL, MAPK15, MAPT, MAST1, MATN3, MCF2L, MEDAG, MEGF10, MEIOC, MEIS1, MFAP3L, MGRN1, MINAR1, MKX, MMP17, MMP9, MNX1, MOCS1, MPPED1, MPV17L, MSX1, MTARC2, MTMR7, MXRA5, MYH14, MYOD1, MYRIP, NALCN, NALF1, NAT14, NAV2, NBEA, NBPF3, NDRG4, NEBL, NEFH, NEFL, NEFM, NELL1, NES, NETO1, NEU4, NEUROG1, NFIB, NFIX, NGB, NHLH2, NINL, NKX2-1, NKX2-2, NKX2-8, NKX3-2, NKX6-1, NKX6-2, NLGN4X, NLGN4Y, NOTCH3, NOVA1, NPAS2, NPBWR1, NPR3, NPTX2, NR1D1, NR2E1, NRG1, NRSN1, NTM, OBSCN, OBSL1, OLIG1, OLIG2, OLIG3, ONECUT2, ONECUT3, OPCML, OPRK1, OSBPL1A, OTX2, P2RY6, P3H2, PAPPA, PARD3, PAX1, PAX3, PAX5, PAX6, PAX9, PCDH10, PCDH11X, PCDH17, PCDH8, PCDHA2, PCDHA6, PCDHA7, PCDHAC1, PCSK2, PDCD1, PDE10A, PDE1C, PDE4B, PDE4D, PDK2, PDZRN3, PEX5L, PGCKA1, PHACTR3, PHF21B, PHOX2A, PHOX2B, PHYHIP, PHYHIPL, PIEZO2, PITX2, PKDREJ, PKP1, PLA2G7, PLD5, PLPP4, PLPPR5, PLXDC2, PLXNA1, PLXNB2, PMP22, PNMA8A, POU2F3, POU3F3, POU4F2, PPAN-P2RY11, PPP1CA, PPP1R26, PPP1R3C, PRDM13, PRDM16, PRIMA1, PRKG1, PRLHR, PROC, PROKR1, PRR19, PRRX2, PRUNE2, PSD3, PTF1A, PTPN14, PTPN5, PTPRB, PTPRD, PTPRK, PTPRM, PTPRN, PTPRN2, PTPRO, PTPRT, PTPRZ1, RAB32, RAB37, RAD21L1, RADIL, RALYL, RASA3, RASGRF1, RASSF10, RAX, RBFOX1, RBFOX2, RBM24, RELN, REXO1, RGMA, RGS12, RGS17, RHBG, RIMS4, RND3, RNF150, RNF180, RNF220, ROBO2, ROBO3, RORA, RSPO2, RSPO4, RYR1, RYR2, SALL1, SAXO5, SCARF2, SCGB3A1, SCGN, SCHIP1, SCN9A, SCRT2, SCUBE1, SDK1, SERTM1, SFRP1, SFRP2, SGCE, SGSM1, SH3GL3, SHANK3, SHISA2, SHISA6, SHISA9, SIM1, SIM2, SIX3, SIX6, SKOR1, SLC13A5, SLC16A12, SLC18A3, SLC22A3, SLC22A5, SLC24A4, SLC25A18, SLC25A21, SLC25A37, SLC30A2, SLC32A1, SLC35F3, SLC35G2, SLC45A1, SLC4A3, SLC6A11, SLC6A15, SLC6A2, SLC6A3, SLC9A2, SLCO2A1, SLCO4A1, SLIT2, SLIT3, SMIM43, SMTNL2, SNAP25, SNAP91, SNCA, SNX31, SNX7, SOD3, SORCS3, SOX1, SOX11, SOX14, SOX17, SOX21, SOX8, SOX9, SP5, SP8, SP9, SPAG17, SPAG6, SPART, SPEF2, SPHKAP, SPIRE2, SPOCK1, SPTBN4, SRCIN1, SRD5A2, SRGAP3, ST6GAL2, ST6GALNAC3, ST6GALNAC5, ST8SIA3, STC2, STEAP2, STX1A, SULT4A1, SVEP1, SYDE1, SYN2, SYNDIG1, SYNDIG1L, SYT15, SYT7, TAC1, TAFA2, TAFA4, TAFA5, TBX15, TBX18, TBX2, TBX20, TBX3, TBX5, TBXT, TCERG1L, TCF15, TEAD1, TEKT3, TFAP2A, TFAP2B, TFAP2C, TFAP2D, THBD, THBS4, TJP1, TLL1, TLX3, TMC7, TMEM132C, TMEM171, TMEM176B, TMEM179, TMEM215, TMEM74B, TNXB, TPD52L1, TPPP3, TRIL, TRIM47, TRIM67, TRPA1, TRPM1, TTBK1, TTC28, TUBB2B, TUBB3, TUSC3, TVP23A, TWIST1, UBE2J2, UBTD1, UCP1, UNC5C, UNC5D, UNCX, UNKL, USH1C, VAX1, VAX2, VENTX, VGLL2, VIPR2, VWDE, WASF3, WDR18, WNK2, WNT2, WNT5A, WNT9B, WSCD1, WT1, WTIP, WWC2, XKR4, YBX2, ZC3H12D, ZFP2, ZFP3, ZFP42, ZFPM2, ZIC1, ZIC4, ZIC5, ZIM2, ZNF177, ZNF214, ZNF232, ZNF300, ZNF454, ZNF471, ZNF502, ZNF536, ZNF549, ZNF618, ZNF667, ZNF677, ZNF718, ZSCAN1
Column: 41698_2022_295_MOESM3_ESM.xlsx-DM_MemoryBcells-Genes
Caption: Data Set 2

Genes (24): BAHCC1, CNTN1, CRIM1, DNMT3L, FAM20C, FEZF1, GCM2, GPR20, GPR39, HAS1, HOXD4, INPP5A, KCNF1, KCNQ1, KCTD1, KRT86, LHX8, LRP3, PTPRN2, SPMIP5, TERT, TLX2, WNT2, ZAR1
Column: 41698_2022_295_MOESM3_ESM.xlsx-DM_naiveBcells-Genes
Caption: Data Set 2

Genes (166): ABCG5, ABLIM2, ADGRA1, ADGRL4, ADRA1D, AGAP1, ALPL, ANKRD11, ANO9, AP1M2, APCDD1, APOE, ARHGAP27, ARHGEF17, ARID3C, ATP2C2, BANP, BDNF, BRCC3, C1QC, C1QTNF12, C1orf94, CACNA1B, CASZ1, CBLC, CCND1, CDH23, CDH3, CHRNB1, CLVS2, COL18A1, COL23A1, COX6B2, CRAMP1, CSNK1D, DCC, DIP2C, DLX5, DNAH9, DOT1L, DPP6, DPY19L2, DRC1, DSC3, DUSP26, EDNRB, EFCAB12, ELAVL4, ENTREP2, EPHA5, ESPNL, EYA4, FAM20C, FBXO39, FGF6, FMN2, FOXD3, FOXI2, G0S2, GATA6, GFPT2, GNG7, GRIA2, GRP, HCN1, HFE, HMGCLL1, HMX3, HOXA9, HOXC11, HOXC4, HOXC9, HOXD1, IGLON5, INPP5A, ISL1, ISYNA1, JAM3, KANK4, KCNV1, KIF1A, KLHDC4, KY, LATS2, LAYN, LOC728392, LRRN1, LTBR, METTL21A, MFAP2, MMP15, MTMR7, MTNR1A, NAV1, NAXD, NCKAP5, NCLN, NKX2-1, NKX6-2, NOX4, NR2F2, NRK, NRXN1, NXPH1, OPRK1, OSBP2, OTX2, PABPC3, PAX7, PCDHGA4, PDZRN3, PGLYRP2, PHF21B, PHOX2A, PKDREJ, PLPPR3, PPP1R2B, PRKD1, PTGFR, PTPRN2, RBMXL3, RSPH9, RSPO1, SALL1, SCAP, SFMBT2, SFRP1, SHANK1, SIX2, SLC32A1, SLC35F1, SLC39A4, SLC44A2, SLC7A14, SLC9A3, SORCS1, SOX12, SPATA2, SRRM3, SYCE1L, TBX1, TEAD1, TERT, TFAP2B, TGM3, TICAM1, TIMP4, TMEM201, TP73, TPPP3, TRIM58, TRIM71, TRPM5, TUBGCP3, UNC5D, UNCX, UQCC4, USP35, VENTX, VIPR2, VSTM2B, WNT5A, ZFP42, ZIC4, ZNF138, ZNF454
Column: 41698_2022_295_MOESM3_ESM.xlsx-DM_memoryCD4Tcells-Genes
Caption: Data Set 2

Genes (133): ADAMTS2, API5, APOE, ASAP2, ASPG, ATG7, ATPSCKMT, BCL6, BORCS5, C1QTNF12, CACNA1C, CACNA1I, CACNG1, CALHM1, CASKIN2, CCND1, CHLSN, CKAP4, COL18A1, COL5A1, CPD, CRAMP1, CRY2, CSTF2T, CYTH3, DEPDC5, DIXDC1, DNAH10, DNAJB1, DNALI1, DUS1L, EBF3, EFNA2, EGR4, EIF5, ELL2, EMID1, EPSTI1, EXOC2, FAM20C, FBN2, FBXO33, FEZF2, FGFRL1, GABARAP, GALNT9, GSTP1, HAPLN4, HSD17B1, IFITM5, IFT140, INS-IGF2, IRGC, ITPK1, KCNG3, KCNH6, KCNQ2, KCNQ3, KLHDC4, KLHL17, LMAN2, LMNA, LYST, MAP3K10, MAT2B, MEAK7, METTL13, MINDY1, MMP25, MTCH1, MYH14, NALF1, NCOR1, NEURL1, NFIC, NFKB2, NSG1, NUCB2, NUDCD3, NXN, ODAD1, OTOP3, OTUD7B, PEDS1, PITRM1, PLCD3, PPP1R12C, PRKN, PRM2, PRXL2B, PTPRN2, QTGAL, RARRES1, RBMXL3, REX1BD, RIMKLA, RNF220, RNF8, ROBO2, RPS19, RTN4R, SGTA, SH3BP4, SIGIRR, SLC15A4, SLC25A40, SLC29A1, SLC39A7, SLC44A1, SLC6A1, SLC6A4, SLC6A5, SMC3, SPIRE2, STK11, TBCD, TTC21B, TYMP, UBE2K, USF2, USP36, VAV2, VGLL4, WBP4, WFS1, WNT6, ZC3H3, ZFP42, ZNF266, ZNF469, ZNF561, ZNF783, ZNF829
Column: 41698_2022_295_MOESM3_ESM.xlsx-DM_naiveCD4Tcells-Genes
Caption: Data Set 2

Paper: PMC9304422 (part 1 of 2)
